Paper: PMC5263143
Source: Rummagene, which extracts columns of genes from supplementary tables. Genes are given as human symbols even where the study used another organism, and not in the table's order.

Column: v1.xml-Table_1-Kinase
Genes (20): BLK ALK CDK16 AXL CSNK1D EPHA2 CSNK1G2 TEC DCLK1 FER FGFR2 COQ8A CSK FLT3 BMPR2 DYRK1B FGFR3 BRAF FGR ABL1

Column: v1.xml-Table_1-Unnamed_2
Genes (20): PIM2 PAK1 PDGFRB PDGFRA PIM3 SRC YES1 SYK PIM1 RIPK2 PIK3CG ROCK2 ZAP70 PIK3C2B PLK1 TYK2 PAK4 RET ULK2 PRKCE
